Paper: PMC8797652
Gene lists read by software from the paper's tables and supplementary files (Rummagene). Names were converted to human gene symbols, whatever the organism studied; row order is not kept.

Column: tcr-10-05-2169.nxml--Gene
Caption: CXCL14 were significantly downregulated. These results were consistent with results obtained from TCGA database (**Table 3**)  The different expression levels of CXC chemokines between hepatocellular carcinoma and normal tissues by meta-analysis (NetworkAnalyst)CXCL2CXCL4CXCL6CXCL7CXCL10CXCL11CXCL12CXCL14
Genes (8): CXCL12, CXCL6, CXCL10, CXCL2, PPBP, CXCL11, PF4, CXCL14

Column: tcr-10-05-2169.nxml--Factor
Genes (16): CXCL9, CXCL10, CXCL11, CXCL6, CXCL3, PF4, PPBP, CXCL17, CXCL16, CXCL8, CXCL5, CXCL13, CXCL1, CXCL2, CXCL12, CXCL14
